Paper: PMC4207964
Gene lists read by software from the paper's tables and supplementary files (Rummagene). Names were converted to human gene symbols, whatever the organism studied; row order is not kept.

Column: v1.xml-Table_1-Accession_ID
Genes (16): SNAP29, E2F2, TUBB2A, CD3G, STAT4, FTO, IL32, ADA, FOXO3, CD3E, CTSB, SNCA, IL2RG, EIF2AK1, YY1, NFATC2

Column: v1.xml-Table_2-Accession_ID
Genes (7): ZBTB16, MALT1, CLEC1B, TAP1, TLR4, CDK5RAP2, EPAS1

Column: v1.xml-Table_3-Accession_ID
Genes (6): GPR183, DIABLO, HDAC9, MEF2C, GIMAP4, PTMA

Column: v1.xml-Table_4-Accession_ID
Genes (107): PNISR, KIAA1143, FTO, SLC48A1, ST6GALNAC4, MARCHF8, FBXO9, KPNA6, HECA, OLA1, SLC60A2, RALGDS, GSPT1, SF3A2, RETREG2, ASB8, ATP2B4, JUND, E2F2, MKRN1, SCML4, TSPAN5, PSMF1, RAPGEF6, RNF10, ARHGEF2, WNK1, TNS1, CD3E, MINK1, PTPN4, RAB2B, FKBP1B, ARL4C, ARHGEF12, DCAF12, SLC6A8, SSBP3, FAXDC2, SPTAN1, WDR26, VCF1, FOXO3, IL32, SLC38A5, ARID1A, CTSB, TPGS2, TMEM245, FECH, SUN2, FAM117A, CBL, TRIM58, RNF123, PSME4, PCGF5, KDM7A, CNPPD1, SLC41A1, KPNA1, BPTF, ELOF1, ASXL2, SESN3, WDR45, HEMGN, PRDX2, TMOD1, STAT4, IBA57, NTAN1, PITHD1, EML3, CD3G, PCSK5, SEPTIN6, TOLLIP, SEC16A, SLC25A37, SECISBP2, HBZ, FUNDC2, ADA, APOBEC3C, YY1, RGCC, EIF2AK1, MPHOSPH9, NFATC2, SNCA, PAQR8, RUNDC3A, SNAP29, EPB41, TMEM86B, ANAPC2, ITM2A, ARID2, PIP4K2A, NDUFV3, ZMAT2, CIZ1, TENT5C, TUBB2A, IL2RG, HECTD3

Column: v1.xml-Table_5-Accession_ID
Genes (50): CLEC1B, OLAH, ZCCHC8, GPSM3, TPK1, ZMYND11, ANKRD10, ARGLU1, VCPKMT, CLIP4, GRB10, NADSYN1, DHRS12, ZBTB16, MON2, MBNL2, GPR84, CBL, RALGAPA1, TLR4, CEP19, RNF144B, RWDD4, EPAS1, TAP1, CRISP2, TSPAN5, TMEM168, MALT1, TSLIG2, KANSL2, MARCHF8, ZCCHC2, ATF1, SREK1, ALG13, DACH1, SH3GL3, OSBP2, CCNJL, KBTBD6, CPEB2, MPHOSPH6, TFEC, PIK3C2A, CDK5RAP2, ACADM, CSE1L, PDZK1IP1, FKBP1B

Column: v1.xml-Table_6-Accession_ID
Genes (18): DIABLO, PTMA, PPIA, SPCS3, WWP1, MLLT10, MAT2A, SELENOH, GPR183, RPL12, MEF2C, DDX17, PGM2L1, GIMAP4, HDAC9, RPL10, RPS13, RPL15
